Paper: PMC9886283 (part 57 of 238)
Gene lists read by software from the paper's tables and supplementary files (Rummagene). Names were converted to human gene symbols, whatever the organism studied; row order is not kept.

Column: Table1.XLSX-target_module_up_symbol-Unnamed_232
Caption: Click here for additional data file
Genes (2408): AAK1 AAR2 AARS1 ABCC10 ABCC5 ABCD2 ABCE1 ABHD4 ABHD6 ACACA ACACB ACADS ACE ACKR3 ACOT9 ACOX3 ACP1 ACP5 ACSL4 ACSL6 ACSM5 ACTC1 ACTR10 ACTR3B ACTR6 ACVR1 ACVRL1 ADA2 ADAM10 ADAM11 ADAM12 ADAM17 ADAM30 ADAMTS1 ADAMTSL2 ADAMTSL4 ADAT1 ADCY3 ADCY6 ADCY9 ADGRB2 ADGRE5 ADGRL2 ADGRL3 ADGRL4 ADM2 ADO ADPRM ADRA2C ADRB2 ADSL ADTRP AEN AFDN AFF4 AFG2B AFG3L2 AGAP1 AGAP2 AGBL5 AGFG2 AGGF1 AGK AGL AGPAT1 AGPAT2 AGPS AGR2 AHCY AIMP2 AK2 AKAP10 AKAP12 AKAP3 AKR7A3 ALCAM ALDH18A1 ALDH1A3 ALDH1L1 ALDH9A1 ALDOC ALG3 ALG6 ALMS1 ALOX5AP AMPD1 ANAPC13 ANAPC15 ANGEL1 ANKLE2 ANKMY2 ANKRA2 ANKRD10 ANKRD12 ANKRD6 ANO2 ANOS1 ANP32B ANP32E ANPEP ANXA9 AOC2 AOC3 AP1S1 AP2M1 AP2S1 AP3B1 AP3B2 AP3M2 AP4S1 AP5Z1 APBB2 APOBR APOE APOL2 APOL3 APOL6 APPBP2 APRT AQR ARB2A AREL1 ARF1 ARF5 ARF6 ARFGEF1 ARFIP2 ARG1 ARHGAP11A ARHGAP19 ARHGAP29 ARHGAP5 ARHGAP6 ARHGEF11 ARHGEF15 ARHGEF7 ARID3A ARID5B ARK2N ARL14 ARL2 ARL2BP ARL4C ARL6IP5 ARMCX1 ARMCX4 ARMCX5 ARMCX6 ARMH3 ARPC4 ARPC5 ARPC5L ARSB ART3 ASAH1 ASAP3 ASB8 ASF1B ASH1L ASH2L ASMTL ASNS ASNSD1 ASPH ASPM ASPN ATAD2 ATAD5 ATAT1 ATF3 ATG12 ATG13 ATG2A ATG9A ATIC ATOX1 ATP11A ATP13A1 ATP1B1 ATP2B2 ATP5IF1 ATP5MG ATP5MJ ATP6AP1 ATP6V0E2 ATP6V1H ATR AURKAIP1 AVPR1A AXIN1 AXL AZI2 B3GAT3 B4GALT1 B4GALT6 B4GAT1 B9D2 BAAT BAG3 BAK1 BAP1 BARX2 BATF3 BAZ1A BBC3 BBOX1 BBS9 BCL2L2 BCL7B BCR BEND5 BEST1 BEX4 BFAR BFSP1 BHLHE40 BID BIN2 BIN3 BIRC5 BLCAP BLMH BLNK BLVRA BMERB1 BMI1 BMP4 BMP5 BMX BNIP3 BOP1 BRAF BRD1 BRD3 BRD8 BRSK2 BRWD1 BTBD1 BTBD8 BTG1 BTN3A1 BUB1 BUB3 BYSL C14orf132 C19orf53 C1D C1GALT1C1 C1RL C1orf115 C1orf159 C1orf216 C1orf50 C2CD2 C2CD2L C2CD5 C2orf42 C2orf68 C3orf18 CA5B CA8 CAB39 CAB39L CACFD1 CACNA1A CACNA2D3 CACNB4 CACNG2 CACYBP CADM1 CALCOCO1 CALCRL CALM3 CALU CALY CAMK1 CAMK1D CAMK2B CAMK2N1 CAMKV CAMTA2 CAND2 CAPN1 CAPN11 CAPRIN1 CARD10 CARF CARMIL1 CASKIN2 CASP10 CASP2 CASP3 CASP5 CASP8 CASQ1 CASS4 CAVIN1 CAVIN3 CBFA2T2 CBLC CBLN1 CBR1 CBR4 CBX3 CBX7 CCDC102B CCDC106 CCDC121 CCDC15 CCDC28A CCDC92 CCKBR CCL2 CCNA1 CCNA2 CCNB2 CCND2 CCNF CCNG2 CCNT2 CCP110 CCS CCT4 CD14 CD151 CD1A CD209 CD300A CD320 CD4 CD72 CD81 CD86 CDC123 CDC14B CDC42 CDC42BPA CDC42EP3 CDCA3 CDCA4 CDCA8 CDCP1 CDH13 CDH18 CDH2 CDH20 CDH22 CDH8 CDK1 CDK18 CDK20 CDK2AP2 CDK4 CDK9 CDKN1A CDKN1C CDKN2AIP CDKN2B CDKN3 CEACAM1 CEBPA CEBPD CEBPG CEBPZ CELF1 CELSR1 CENPE CENPF CEP104 CEP164 CEP170B CEP192 CEP55 CEP68 CEP83 CEP97 CERK CERT1 CES1 CES2 CETN3 CFAP20 CFAP46 CFB CFLAR CGGBP1 CHAF1A CHD5 CHEK2 CHERP CHGA CHI3L1 CHKA CHM CHMP5 CHMP7 CHN1 CHP1 CHPF CHRNA10 CHRNB1 CHST12 CHSY1 CIAO3 CIB2 CIC CIDEC CILP CIT CKAP5 CKS2 CLASRP CLCN6 CLDN18 CLDN4 CLEC16A CLEC2B CLEC5A CLIC5 CLN3 CLTB CLTC CMA1 CMPK1 CMTR1 CNN2 CNOT3 CNOT4 CNP CNPY3 CNR1 CNTRL COA1 COA4 COG4 COL15A1 COL1A2 COL4A2 COL5A3 COL8A2 COL9A1 COMMD4 COMMD9 COPA COPB1 COPS6 COPS7A COQ7 CORO1C COX15 COX5A COX6A1 CPED1 CPNE1 CPNE6 CPNE7 CPSF6 CPVL CRB1 CREB5 CREG1 CRELD1 CRH CRHR1 CRIP1 CRK CRKL CRLF3 CRMP1 CRTAP CRYBG2 CRYZ CSDC2 CSE1L CSNK2A2 CSPP1 CSRNP2 CSRNP3 CST3 CSTA CSTB CTBP1 CTDSP1 CTPS1 CTR9 CTSD CTSZ CTTN CUL1 CUL4B CUL9 CWF19L1 CX3CR1 CXCL1 CXCL12 CXCL2 CXCL8 CXCR3 CYB5B CYB5R1 CYFIP1 CYP1B1 CYP2D6 CYP46A1 CYTH1 CYTH2 CYTIP DAG1 DAGLA DAP3 DARS1 DBF4 DBI DCAF11 DCAF16 DCAF17 DCAF4 DCK DCLK2 DCP1A DCTN3 DCUN1D2 DCXR DDB1 DDB2 DDR1 DDT DDX10 DDX24 DDX42 DDX43 DDX54 DDX56 DDX60 DEFB1 DELE1 DENND1A DENND2D DENND4B DENR DERA DERL2 DESI1 DFFA DFFB DGKG DGKI DHDDS DHX15 DHX16 DIAPH1 DIDO1 DIMT1 DIS3 DKK3 DLG3 DMAC2L DMD DMXL1 DNAAF5 DNAH17 DNAH7 DNAI7 DNAJA1 DNAJB2 DNAJB9 DNAJC15 DNAJC2 DNAJC3 DNASE1 DNASE1L1 DNM1 DNMT1 DNMT3B DOC2A DONSON DOP1A DOP1B DPP8 DRC11 DRICH1 DSC1 DTX4 DUS4L DUSP12 DUSP14 DUSP3 DUSP4 DUT DVL3 DXO DYNC1LI1 DYNC2LI1 DYRK1B DYRK3 E2F2 ECHS1 ECI2 EDEM1 EFCAB11 EFCAB14 EFHD2 EFNB1 EGF EGFL6 EGR1 EGR2 EGR3 EHMT2 EIF1 EIF2AK3 EIF2S2 EIF3F EIF4A3 EIF4B EIF4EBP1 EIF4G1 EIF4G3 ELAVL1 ELAVL4 ELF1 ELK1 ELK4 ELOVL1 ELOVL2 EMC2 EMC7 EMCN EML1 EML3 EMSY ENAH ENDOG ENO2 ENTPD3 ENTPD7 ENTREP2 ENTREP3 EPAS1 EPB41L3 EPCAM EPHA3 EPHA5 EPHB2 EPN2 EPOR EPS15L1 ERBB4 ERCC3 ERCC8 ERG ERH ERICH1 ERN1 ERO1B ESPL1 ESRP2 ETV1 EVI5 EVL EXO1 EXOG EXOSC9 EXT2 EXTL2 EXTL3 EYA2 EYA3 EZH1 FABP3 FAIM FAM107A FAM110B FAM111A FAM169A FAM20B FAM216A FAM8A1 FANCC FANCE FARP1 FAS FAU FAXDC2 FBL FBN1 FBRS FBXL12 FBXL14 FBXL18 FBXO11 FBXO28 FBXO38 FBXO42 FBXO7 FCGR2A FDFT1 FDXR FERRY3 FEZ1 FEZ2 FGD1 FGD6 FGF12 FGF7 FGFR4 FGGY FGL2 FGR FH FIBP FILIP1L FIS1 FKBP14 FKBP3 FKBPL FLRT1 FLT1 FLVCR2 FMR1 FN3KRP FNBP1L FNBP4 FOLR2 FOS FOSL1 FOSL2 FOXC2 FOXF2 FOXJ3 FOXN1 FPGS FPGT FRMD4B FRMPD1 FRMPD4 FRS2 FRY FRYL FSD1 FTSJ1 FUBP3 FUT3 FXYD7 FYCO1 FZD1 FZD2 FZD7 GAA GAB2 GABARAPL1 GABBR1 GABPB1 GABRD GADD45A GADD45G GAGE1 GALE GALNT1 GALNT6 GAN GAR1 GARRE1 GAS6 GATA2 GATA3 GATD3 GBF1 GCLC GCNT3 GDI2 GDPD5 GEM GEMIN4 GET1 GET3 GFER GFOD1 GFRA2 GGCX GINS1 GINS3 GJA5 GJC1 GLB1 GLB1L GLDC GLI2 GLOD4 GLRX GLRX5 GLT8D2 GLUL GMCL1 GNA11 GNA15 GNAI1 GNAI2 GNB2 GNB5 GNG12 GNG13 GNPAT GOLGA5 GOLM1 GOLT1B GON4L GPATCH2 GPATCH2L GPATCH8 GPC1 GPER1 GPI GPKOW GPLD1 GPM6A GPN3 GPNMB GPR143 GPR162 GPR22 GPR63 GPRASP1 GPS1 GPSM2 GPT GPX1 GPX2 GPX3 GPX4 GRAP GRB10 GREB1 GREM2 GRIK1 GRIN1 GRM5 GRN GRTP1 GSPT2 GSS GSTP1 GSTT2 GSTZ1 GTF2A2 GTF2H5 GTF3C5 GTPBP2 GTPBP4 GTSE1 GUK1 GUSB GYS1 H2AC18 H2AC25 H2AZ2 H2BC12 H2BC21 H2BC9 HAAO HAPLN2 HARS1 HAS1 HAT1 HBP1 HDAC2 HDAC6 HDDC2 HEATR3 HECA HECTD3 HEPH HERC6 HERPUD1 HEXB HGSNAT HHEX HIC2 HIF1AN HIGD1A HIGD1B HINFP HK1 HLA-DMA HLA-DRA HLTF HMGA1 HMGA2 HMGCL HMGCR HMGCS1 HMGN5 HMOX1 HNRNPA1 HNRNPA2B1 HNRNPA3 HNRNPF HNRNPL HNRNPR HOXA11 HOXA3 HOXC6 HOXD3 HOXD9 HP HPD HPF1 HPN HPS1 HPSE2 HRH1 HROB HS2ST1 HS3ST3A1 HSBP1 HSD17B10 HSD17B14 HSF4 HSPA14 HSPB3 HSPD1 HSPE1 HTRA1 HYOU1 IARS1 IBTK ICAM1 ICAM3 ICMT ID2 IDE IDI1 IER2 IER5 IFFO1 IFI27 IFI35 IFI44 IFI6 IFRD1 IFT140 IFT25 IFT52 IFT57 IFT88 IGBP1 IGF2R IGFBP4 IGHMBP2 IKBKB IKBKE IKZF1 IL10RA IL11 IL11RA IL1B IL22RA1 IL33R IL6ST IL7 ILF2 ILRUN IMP3 INCENP ING4 INHBA INPP4B INSIG1 INTS7 IPO5 IQSEC1 IQSEC2 IQSEC3 IRAK4 IRF7 ISG15 ISG20 ISYNA1 ITGA1 ITGA10 ITGAV ITGAX ITGB1BP1 ITGB1BP2 ITGB2 ITGB5 ITPK1 ITPKC IZUMO4 JADE2 JAM2 JCAD JCHAIN JHY JUN KANSL1L KCNA1 KCNC1 KCNC4 KCNH6 KCNIP1 KCNJ2 KCNJ6 KCNMB3 KCNQ1 KCTD12 KCTD14 KCTD15 KCTD2 KCTD5 KDELR2 KDELR3 KDM2A KDM5A KDM5B KDM6B KHDRBS2 KHNYN KIAA0232 KIAA0753 KIAA1549L KIF14 KIF17 KIF18B KIF1A KIF20A KIF23 KIF2A KIF2C KIF3A KIF5A KIF5B KIFC3 KIT KLF3 KLF7 KLHL12 KLHL21 KLHL24 KLHL9 KLK1 KLK13 KLRB1 KLRD1 KLRG1 KMT5B KNOP1 KNTC1 KPNA5 KPNB1 KRT37 KRT6A KRT9 KTN1 L3MBTL1 LAD1 LAGE3 LAMA4 LAMB4 LAMC1 LAMP1 LAMTOR3 LANCL1 LARP4B LATS1 LBH LBR LCN2 LCOR LDAF1 LDHA LEF1 LEPR LGALS8 LIAS LIN37 LIN7B LIPA LLGL1 LMAN1 LMAN2L LMNB1 LMO4 LMTK1 LNPEP LONRF3 LPAR3 LPL LPXN LRFN3 LRP10 LRP12 LRP2BP LRPAP1 LRRC47 LRRC8E LRRN2 LSG1 LSM2 LSM3 LSM4 LSM6 LSS LTF LUC7L LUZP2 LY6G6C LYN LYPLA2 LYRM2 LZTFL1 LZTR1 MAB21L1 MACF1 MACO1 MACROD1 MACROH2A1 MAD2L1 MAFB MAFF MAK16 MAL MALL MALT1 MAMLD1 MAN1A2 MAN2A1 MAN2A2 MANF MANSC1 MAOA MAP1LC3B MAP2K5 MAP3K2 MAP3K3 MAP3K4 MAP4 MAP7 MAPK1IP1L MAPK7 MAPK8IP3 MAPKAPK2 MAPRE1 MAPRE3 MAPT MARCKSL1 MARK4 MAST2 MAST3 MATK MATN2 MAU2 MBIP MBNL1 MBNL2 MBOAT2 MC4R MCC MCL1 MCOLN1 MCPH1 MCTP1 MCTS1 MDH1 MDH2 MDK ME1 ME2 MEAK7 MED1 MED12 MED28 MEF2C MEGF6 MELK MEN1 MEPCE METAP2 METRN METTL2B METTL4 METTL5 MFAP1 MFAP2 MFAP3L MFAP4 MFGE8 MFHAS1 MGAT3 MGRN1 MGST3 MICAL3 MICALL1 MICU2 MID2 MIER2 MINDY1 MIS18A MKNK1 MKNK2 MKRN2 MLANA MLEC MLF1 MLLT11 MLST8 MLX MLXIP MMP1 MMP2 MMP27 MMP28 MMUT MNDA MNMIP1 MOAP1 MOB3B MOCS3 MOG MOGS MOK MORC3 MORC4 MOSPD2 MPG MPHOSPH6 MPI MPP2 MPZL1 MPZL2 MRNIP MROH7 MRPL17 MRPL18 MRPL23 MRPL33 MRPL42 MRPL49 MRPS11 MRPS16 MRPS2 MRPS30 MRPS35 MRPS7 MSANTD2 MSH6 MSL3 MSMO1 MSRB2 MSX1 MTA2 MTCH2 MTERF4 MTHFD1 MTHFD2 MTNAP1 MTSS2 MUS81 MXRA5 MYB MYBBP1A MYCBP MYCBP2 MYH9 MYL4 MYL9 MYLK MYO10 MYO5A MYO9B MYOT MYOZ3 MYT1 N4BP1 N4BP3 NAA16 NAA50 NAAA NAB1 NACA NACAD NALF2 NAP1L1 NAP1L2 NAP1L3 NAP1L4 NAXD NCAM2 NCAPG2 NCBP1 NCDN NCF2 NCF4 NCOA2 NCR3 NDC1 NDOR1 NDUFA5 NDUFA9 NDUFB5 NDUFB6 NDUFC1 NDUFV1 NECAB2 NECAB3 NECAP2 NECTIN1 NEK2 NEK3 NEK4 NELL2 NEMP1 NENF NEU1 NEU3 NEUROD2 NFATC4 NFIL3 NFKB2 NFKBIA NFKBIB NFKBIE NFKBIL1 NFYA NGDN NHERF2 NHLH1 NHLRC2 NHP2 NIP7 NIPA2 NIPAL2 NIPSNAP1 NIPSNAP3B NIT2 NLGN4X NMD3 NME4 NMI NMNAT2 NNT NOCT NOL3 NOL6 NOL8 NOLC1 NOP10 NOP16 NOS3 NOTCH1 NOVA2 NPLOC4 NPY NR1H2 NR2E1 NR4A3 NR5A2 NRAS NRGN NSDHL NSL1 NTSR2 NUBP1 NUCB1 NUCB2 NUCKS1 NUDT18 NUP107 NUP133 NUP188 NUP205 NUP214 NUP58 NUP93 NUPR1 NXF1 NXPH4 ODR4 OIP5 OLAH OLFML1 OLFML2A OLR1 OMG OPLAH OR10H3 OR12D2 OR12D3 ORAI3 ORC6 OS9 OSBPL11 OSGIN1 OTUB1 OTUB2 OTUD4 P2RY2 P4HA1 P4HB PA2G4 PACC1 PACS1 PACS2 PACSIN2 PACSIN3 PAFAH1B1 PAFAH1B3 PAFAH2 PAIP1 PAK1 PARN PARP1 PARP12 PARP3 PARP4 PARVA PATZ1 PAX8 PBK PBRM1 PBXIP1 PCCB PCDH12 PCDH7 PCDHA9 PCDHB11 PCDHGC3 PCK2 PCMT1 PCNP PCNX1 PCSK7 PCYOX1L PDCD4 PDCD5 PDE1C PDE3B PDE4A PDE6B PDE7B PDE8A PDE9A PDIA4 PDIA5 PDK2 PDLIM2 PDLIM7 PDPR PDS5A PDZD7 PECR PEG3 PEMT PER1 PEX10 PEX11A PEX5L PFDN1 PFKL PGAP1 PGAP4 PGAP6 PGBD5 PGLS PGM1 PGP PGRMC1 PHB1 PHF10 PHF21A PHF3 PHF8 PHGDH PHKB PHKG2 PHLDA2 PI3 PI4K2A PI4KB PIGF PIGH PIK3IP1 PIK3R3 PIK3R4 PILRA PIP4K2A PIP4K2B PIP5K1A PITPNM1 PJA1 PJA2 PKMYT1 PKN1 PLAG1 PLAGL1 PLAU PLCB2 PLCB3 PLCD1 PLCL1 PLD2 PLEKHF1 PLEKHG6 PLEKHH3 PLEKHJ1 PLEKHO1 PLGRKT PLIN3 PLK1 PLOD3 PLPPR1 PLSCR1 PLTP PLXNA2 PLXNB3 PLXNC1 PMAIP1 PMM2 PNP PNPO PNRC1 PODXL POLA1 POLA2 POLD1 POLE2 POLR1F POLR2D POLR2F POLR3B POLR3E POMGNT1 POMT1 POMT2 POSTN PPA1 PPARA PPARD PPARG PPFIA3 PPIB PPIH PPL PPP1CA PPP1R11 PPP1R13B PPP1R14B PPP1R37 PPP1R3A PPP1R7 PPP2CB PPP2R1A PPP3CB PPP6R3 PPWD1 PRC1 PRCP PRDM13 PRDM2 PRICKLE3 PRKAA2 PRKAB1 PRKAG1 PRKAG2 PRKAR1A PRKAR2A PRKCH PRKCI PRKCQ PRKCZ PRKG1 PRKX PRMT1 PRMT7 PROS1 PRPF18 PRPS1 PRR14 PRR16 PRRC2B PRRC2C PRSS12 PRSS16 PRSS23 PRX PSAP PSAT1 PSD PSEN2 PSKH1 PSMB7 PSMB9 PSMC6 PSMD10 PSMD13 PSMD8 PSME1 PSME3 PSMG1 PSTPIP1 PTBP1 PTCH2 PTER PTGER3 PTGES PTGES3 PTGFR PTGS1 PTGS2 PTK2 PTK2B PTMA PTP4A2 PTPN1 PTPN12 PTPN2 PTPN21 PTPN9 PTPRC PTPRF PTPRG PTPRK PTPRO PTPRR PTS PTTG1 PUM1 PUS1 PXMP2 PXN PYGO1 QDPR QSOX1 RAB11FIP2 RAB1B RAB25 RAB27A RAB31 RAB40B RAB4A RAB5A RAB5IF RAB7A RAB8A RAB9A RABIF RACGAP1 RAD1 RAD21 RAD51D RAD54L RAD9A RADX RAE1 RALBP1 RALGPS2 RAMP2 RANBP1 RANBP10 RAP1GDS1 RAP2B RAPGEF3 RAPGEF5 RASSF1 RB1 RBBP4 RBBP6 RBKS RBL2 RBM12B RBM14 RBM15 RBM23 RBM34 RBM41 RBM48 RBM5 RBM6 RBP4 RCN1 REEP4 RELA RELB RENBP RERGL RETREG3 RFC5 RFX3 RGS1 RGS19 RGS2 RGS6 RHCE RIC3 RING1 RIPK1 RIPOR1 RLF RMC1 RNASEL RNF10 RNF11 RNF111 RNF114 RNF122 RNF130 RNF170 RNF2 RNF25 RNF40 RNF6 ROBO4 ROCK2 RORC RPA3 RPA4 RPAP2 RPGR RPH3A RPL10A RPL23A RPL27A RPL29 RPL36 RPL36AL RPL37 RPL39L RPL41 RPL6 RPLP0 RPLP1 RPP30 RPS15A RPS23 RPS25 RPS27 RPS27A RPS6KA2 RPS6KA6 RPUSD2 RRAGB RRAGC RRBP1 RRM1 RRP1 RRP15 RRP7A RRS1 RSAD2 RSL24D1 RSRC2 RSU1 RTL8C RTN1 RTN3 RTN4 RTRAF RUBCNL RUNDC3B RWDD2A RWDD2B RXRG RXYLT1 S100A2 S100A5 S100A8 S1PR1 S1PR5 SACM1L SACS SAFB SAMD14 SAMD4B SAP18 SATB1 SAYSD1 SBNO1 SCAF8 SCAPER SCARB1 SCARB2 SCGN SCN1A SCN3B SCN4A SCNM1 SCP2 SCPEP1 SCYL3 SDHB SDHC SDHD SEC11A SEC13 SEC14L1 SEC16A SEC23A SEC23IP SEC61A1 SEC61A2 SEC61B SECISBP2L SECTM1 SEL1L SELENBP1 SELENOT SELL SEMA6B SEMA6D SENP3 SERBP1 SERF2 SERINC1 SERINC3 SERPINB6 SERPINB8 SERPINH1 SERTAD2 SESN1 SETD4 SEZ6L SF3A3 SF3B1 SFMBT1 SFN SFXN1 SFXN3 SGCB SGCE SGPL1 SGSH SGSM2 SH2B3 SH2D3A SH3BGRL SH3BP5 SHISAL1 SHLD2 SHOX2 SHROOM2 SIGLEC7 SIGLEC9 SIK1 SIRT4 SIRT5 SKIC8 SLC12A5 SLC12A6 SLC12A7 SLC12A8 SLC12A9 SLC13A3 SLC15A3 SLC16A3 SLC17A5 SLC19A2 SLC1A3 SLC1A6 SLC25A13 SLC25A17 SLC25A22 SLC25A36 SLC27A2 SLC27A6 SLC28A3 SLC29A2 SLC2A10 SLC2A6 SLC30A9 SLC35A3 SLC35B1 SLC35E2B SLC35G2 SLC37A1 SLC37A4 SLC38A10 SLC38A7 SLC39A1 SLC39A4 SLC3A2 SLC44A1 SLC49A3 SLC4A1AP SLC4A3 SLC4A8 SLC50A1 SLC67A1 SLC6A12 SLC6A16 SLC6A9 SLC8A2 SLC9A5 SLCO3A1 SLIRP SLIT3 SLK SMAD2 SMAD3 SMAD4 SMAD7 SMARCD1 SMC4 SMG9 SMIM7 SMPDL3A SMS SMTN SMYD5 SNAP25 SNAPC1 SNCB SNCG SNF8 SNRNP25 SNRPC SNRPD1 SNRPD3 SNRPE SNRPF SNRPN SNW1 SNX11 SNX13 SNX24 SNX6 SOAT1 SOCS2 SOCS5 SOCS6 SOD1 SOD2 SON SORBS1 SORBS3 SORD SOX13 SOX18 SOX3 SOX5 SP1 SPAG5 SPART SPATA2 SPATA20 SPCS3 SPDL1 SPEG SPG21 SPI1 SPP1 SPSB1 SQOR SQSTM1 SRBD1 SREBF2 SREK1IP1 SRGAP3 SRM SRPRB SRPX2 SRR SRRM1 SRRT SRSF11 SRSF3 SRSF4 SRSF6 SRSF7 SS18L1 SS18L2 SSBP2 SSR2 SSX2IP ST3GAL1 ST3GAL2 ST3GAL5 ST6GALNAC2 ST7 ST8SIA1 ST8SIA3 STAP2 STARD13 STARD8 STAT1 STAT5B STC1 STEAP1 STEEP1 STK10 STK38 STK38L STMN1 STMN4 STON1 STRAP STRN4 STS STUM STX12 STX1A STX4 STX7 STX8 STXBP1 STXBP3 STXBP5L SUB1 SUCLG1 SUGCT SULT1A1 SULT4A1 SUMO1 SUOX SUPT16H SUPT5H SUPT6H SUPT7L SUSD4 SUSD6 SUV39H1 SWAP70 SYF2 SYK SYN1 SYNE2 SYNGR3 SYNPO SYNRG SYPL1 TAC3 TACC3 TADA3 TAF1C TAF4 TAF4B TAF6L TALDO1 TANK TAPBP TARBP2 TAS2R16 TASOR TATDN2 TAX1BP1 TBC1D2 TBC1D30 TBC1D31 TBC1D4 TBC1D5 TBCD TBP TBX1 TBX2 TBXA2R TCEAL4 TCIM TCN1 TCTN1 TDP1 TDRKH TEDC2 TEFM TEK TENT5C TERF1 TERF2IP TERT TESK2 TET3 TF TFAP2A TFAP4 TFDP1 TFPI TFPI2 TGFB2 TGM2 THAP12 THAP4 THBS3 THOC2 THOC5 THRA THTPA THUMPD2 TIAL1 TIAM1 TIGAR TIMELESS TIMM13 TIMM22 TIMP2 TINF2 TIPARP TIPIN TJP1 TJP3 TLCD3A TLE5 TLK1 TLR5 TM2D1 TM6SF1 TMCO1 TMED1 TMED2 TMED3 TMEM109 TMEM127 TMEM134 TMEM147 TMEM158 TMEM183A TMEM185B TMEM268 TMEM33 TMEM39A TMEM43 TMEM53 TMEM59L TMEM74B TMEM80 TMEM8B TMEM97 TMOD3 TMPO TMPRSS2 TMX1 TMX2 TNC TNFAIP1 TNFAIP2 TNFAIP3 TNFRSF10B TNFRSF12A TNFSF10 TNFSF13 TNFSF14 TNFSF15 TNNI2 TOLLIP TOM1L1 TOM1L2 TOMM20 TOP2A TOPBP1 TOR3A TP73 TPCN1 TPM1 TPSAB1 TPSB2 TPST2 TPX2 TRABD TRAK2 TRAM1 TRANK1 TRAP1 TRAPPC11 TRAPPC2 TRAPPC3 TRAPPC4 TRHDE TRIAP1 TRIB2 TRIM15 TRIM2 TRIM21 TRIM23 TRIM24 TRIM28 TRIM33 TRIM46 TRIM62 TRIP12 TRIP4 TRMO TRMT2B TRMT61B TRMU TRNAU1AP TRO TROAP TRPC6 TRPM1 TRPM2 TRPM4 TSC22D3 TSEN2 TSHZ2 TSKS TSKU TSLIG2 TSN TSNAXIP1 TSPAN13 TSPAN6 TSPAN8 TSPOAP1 TSPYL4 TSR1 TTBK2 TTC13 TTC33 TTC39A TTK TTLL1 TUBA1B TUBA8 TUBB TUBB3 TUBB4A TUFT1 TUG1 TUSC3 TUT4 TVP23B TWF2 TXLNG TXN TXN2 TXNDC15 TXNIP TXNL4B TZMP1 U2AF1 U2AF2 U2SURP UBA7 UBAC1 UBE2D1 UBE2D2 UBE2D4 UBE2G2 UBE2L6 UBE2M UBE2O UBE2S UBFD1 UBL3 UBL4A UBP1 UBQLN2 UBR7 UBXN2B UCK2 UEVLD UFC1 UFD1 UGGT2 UGP2 UIMC1 ULK1 UNC13A UNC5C UPB1 UPP1 URM1 USE1 USF2 USP1 USP10 USP12 USP13 USP20 USP27X USP47 USP48 USP6NL USP7 USP8 UVRAG UXS1 VAMP1 VAPB VAT1 VAV2 VAV3 VCP VDAC2 VEGFB VGF VIP VIPR1 VKORC1 VLDLR VPS13B VPS16 VPS35L VPS37B VPS39 VPS45 VPS4B VPS53 VPS72 VRK1 VWA5A VWF WARS1 WASHC4 WDHD1 WDR12 WDR13 WDR26 WDR3 WDR43 WDR44 WDR55 WDR7 WDR73 WDR82 WDTC1 WEE1 WFS1 WHRN WIF1 WIZ WNT4 WNT6 WWTR1 XAF1 XBP1 XKR8 XPO6 XPOT XRCC5 YEATS2 YIPF1 YIPF3 YIPF4 YPEL5 YRDC YTHDF1 YWHAB ZAP70 ZBED5 ZBED8 ZBTB16 ZBTB17 ZBTB18 ZBTB22 ZBTB33 ZBTB35 ZBTB43 ZBTB44 ZC3H12A ZC3H13 ZCCHC10 ZCCHC2 ZCWPW1 ZDHHC4 ZDHHC6 ZDHHC7 ZFAND6 ZFP36 ZFP36L2 ZFPM2 ZFR2 ZFYVE26 ZHX3 ZKSCAN1 ZKSCAN3 ZMYM2 ZNF142 ZNF146 ZNF154 ZNF165 ZNF174 ZNF202 ZNF207 ZNF211 ZNF227 ZNF232 ZNF235 ZNF239 ZNF273 ZNF274 ZNF280D ZNF318 ZNF329 ZNF331 ZNF350 ZNF354A ZNF385D ZNF391 ZNF394 ZNF430 ZNF451 ZNF529 ZNF557 ZNF571 ZNF576 ZNF589 ZNF609 ZNF614 ZNF646 ZNF652 ZNF667 ZNF668 ZNF692 ZNF75D ZNF76 ZNF770 ZNF93 ZRSR2 ZSCAN18 ZSCAN9
